Source: Rummagene, which extracts columns of genes from supplementary tables. Genes are given as human symbols even where the study used another organism, and not in the table's order.

Genes (195): ITGA8 PSMD13 ATP2A1 PPIA SLN TMEM14C SSR4 MGRN1 CSDE1 EIF3A XBP1 ILKAP LPL TRIM33 PDE4DIP SMAD4 NFYB PTPA ODC1 AP2B1 DDX3X TRIM63 ACTN2 ARFIP1 HTT IK CFL2 RAC1 ATG16L1 EP300 MGST1 TYR MYH2 CENPE AARS1 TRIAP1 GPI PIK3C3 SEC23A OCLN HSP90AA1 NOVA1 UBE2G2 EMP1 HDAC1 RNF2 FKBP8 RPS5 LDHA NFU1 ARRB2 TEC COMT BMPR2 COMMD1 ACTR6 SON PCBP2 PATL1 UBE2M RPS11 TLE5 PDLIM7 EEF1A2 FBXL3 PSMC3IP PABPN1 THRB SPARCL1 PRKCZ ROCK2 FTCD GTF2E1 XIAP RBFOX2 AGPS FTH1 VIM UBE2H MGP FADD RPL6 MYCN LSM2 PRKDC ESR1 E2F1 TBC1D15 ZRANB1 ZYX GNAI2 PRDX4 RBM24 YWHAZ HNRNPA1 CSNK2B MACROH2A1 CDH1 CDKN2D HNF4A S100A4 RPL27A KPNA1 PRPS1 N4BP2 CXCL8 APIP COQ4 ANXA7 B2M MAPK1 MDH2 UTP23 CSRP2 DLG4 NAXE SF3A2 SELENOP PABPC1 SMARCC2 VANGL1 ACOX1 RPL7L1 PPARG EIF3CL SLC6A3 PIK3AP1 CCDC47 H3-3B PRPF3 TREX1 APOA1 RRAS GLRX3 IMMT MTIF2 NEB LIN52 TNNI1 UBC GRB2 SNW1 PGR CLTA DNAJA1 CDK2 TRAF6 TPM3 CCT2 BSG SUZ12 EMG1 PRPF40A RPS15 PRDX2 SEC24A ITGB1 RBFOX1 HSP90B1 SMURF2 CCAR1 SFXN1 DGKI UBXN1 UBAP1 PARD3 MLEC ARF1 ARHGAP8 ALDH2 NUDT21 EEF1A1 KIF13B TJP3 THYN1 KCTD1 PLOD1 PRKG2 CD81 CLPTM1L CALM1 DAPK1 CSNK1A1 XRCC6 IKBKG MRPL41 SLC25A22 EGFR GNG10 CXCL12 TMEM126B BEX1 TACC1 EAPP MYC
Column: 1471-2164-12-548-S8.XLSX-Additional_file_8-Unnamed_9
Caption: Among the 1**8**  Additional file 8Three significant gene networks were obtained with Ingenuity Pathways Analysis for the 186 annotated genes (out of the 272 genes) associated with eQTLs. Detailed information about the genes included in each network are given in the neighboring columns: gene symbol, synonym(s), the Entrez Gene Name, in which networks the corresponding gene is involved, the subcellular location, the type(s) of the encoded protein, the Entrez Gene ID for Human. The three networks are presented with their description and the merged network. Genes in green are genetically regulated by a putative cis-eQTL. Genes in red are genetically regulated. Network 8.1: score 81, 57 genes/eQTL, cellular movement, cell-to-cell signaling and interaction, system development and function. Network 8.2: score 79, 55 genes/eQTL, post-translational modification, organ morphology, organismal injury and abnormalities. Network 8.3: score 61, 47 genes/eQTL, protein synthesis, drug metabolism, small molecule biochemistry. Network 5.4: A merged network between the three first networks with five genes shared by network 1 and 2, three genes shared by networks 1 and 3, and one gene shared by networks 2 and 3  Click here for file

Genes (176): RBM24 SUZ12 TRIM33 HNRNPA1 MTCH1 THYN1 PSMD13 SNW1 ZYX PABPN1 ACBD5 ARFIP1 RPS15 RPL6 RAB40B C2 MDH2 TPM3 CDKN2D GLRX3 CXCL8 PLOD1 XIAP ILKAP SEC24A FTH1 EEF1A1 TRIAP1 MGP UBAP1 MXRA8 LPL GTF2E1 CLTA LAMTOR1 PPP1R27 PTPA FTCD UTP23 ACTR6 SPARCL1 MGRN1 UBE2M EMG1 GPI RBFOX2 ATP2A1 FITM1 VANGL1 PCBP2 SLC25A22 N4BP2 PRPS1 CCAR1 SFXN1 TYR EIF3CL ACTN2 ZRANB1 COQ4 HSP90B1 CSNK1A1 LMF1 CFL2 ATXN7L3B RPS4X APIP EEF1A2 SON FBXL3 SLC6A3 GNG10 H3-3B DGKI RPL27A TMEM14C AARS1 EMP1 RPS5 TACC1 EAPP SLC39A14 PPP1R2B UBE2H ANXA7 SELENOH THRB TJP3 DAPK1 KCTD1 CCDC47 NUDT21 RNF2 BSG MYH2 NEB ANKRD40 GTF2H3 CXCL12 RBFOX3 IMMT S100A4 NFU1 TMEM223 SYS1 FAM151B NAXE CENPE PRDX4 BEX1 CD81 TEC LDHA TNNI1 MICOS13 CCT2 MACROH2A1 PRKG2 SMDT1 IK COMT TMEM126B MTIF2 CALM1 RNASEK TBC1D15 XRCC6 PATL1 TMEM201 ACOX1 PRPF3 BMPR2 XBP1 LIN52 FKBP8 PIK3AP1 PDE4DIP CLPTM1L RPS11 SELENOW ITGA8 SLC71A1 MLEC FADD SLN TREX1 LSM2 C1orf74 KPNA1 IL13RA2 PSMC3IP PARD3 MGST1 SSR4 KIF13B ODC1 SMARCC2 PRPF40A SLC35B2 OCLN CSDE1 ALDH2 MRPL41 SYNGR2 AGPS RPL7L1 DDX3X COMMD1 RRAS BABAM1 SELENOF SELENOP STC1 PABPC1 ROCK2 GNAI2
Column: 1471-2164-12-548-S5.XLSX-Additional_file_5-Unnamed_2
Caption: (193/272). Annotation results are given in Additional file 1 and details in Additional file **5**  Additional file 5Detailed annotation (gene and genomic localization) for the 272 genes. For gene/transcript, the first annotation was obtained by the Sigenae bioinformatic platform. Next are given results from NCBI blast with (human genome and transcript) or transcript reference (Refseq) or Unigene or Ensembl databases. Transcript were mapped with Sigenae, with NCBI blast against HTGS database and Narcisse software for the genomic sequence or Blat with Ensembl genome browser (Sscrofa9). The consensus gene annotation and gene mapping are given in Additional file 1  Click here for file

Genes (144): SYNE3 TNNI1 SLN XRCC6 CSNK1A1 XIAP KPNA1 RRAS GPI VANGL1 SLC6A3 TREX1 TEC SUZ12 LMBRD1 FBXL3 EEF1A1 TACC1 RPL27A CDKN2D UBE2H ILKAP UTP23 SEC24A ACTR6 ATXN7L3B CCAR1 UBE2M PSMC3IP BSG CFL2 FTCD TMEM201 FKBP8 SLC71A1 NAXE S100A4 ANXA7 FITM1 MTCH1 HLA-A SSR4 TRIM33 PABPN1 TBC1D15 ODC1 ARFIP1 RNASEK BMPR2 ZRANB1 PLOD1 MICOS13 RPS15 THYN1 PRDX4 MACROH2A1 AGPS CSDE1 EIF3CL CCDC47 C2 CLTA CXCL12 GNAI2 PARD3 MYH2 RPS11 IK BEX1 PPP1R2B HNRNPA1 RBFOX2 HSP90B1 EAPP SON SPARCL1 SYS1 CALM1 IMMT SLC35B2 IL13RA2 CLPTM1L AARS1 ATP2A1 N4BP2 TMEM14C SNW1 CCT2 ACOX1 COMMD1 SELENOP PRPF40A TRIAP1 FTH1 SLC25A22 KCTD1 RPS5 BABAM1 LSM2 GTF2E1 THRB PDE4DIP DDX3X PDLIM7 MLEC PATL1 GLRX3 PSMD13 RNF2 C1orf74 TPM3 ANKRD40 PABPC1 RBM24 SELENOW MGST1 MGRN1 TMEM223 NFU1 MTIF2 DAPK1 PRPF3 EMG1 RPL6 RBFOX3 LAMTOR1 B2M NUDT21 APIP LDHA EEF1A2 PPP1R27 H3-3B LMF1 ALDH2 XBP1 STC1 PRKG2 CENPE NEB TMEM126B GNG10 COQ4 DGKI
Column: 1471-2164-12-548-S5.XLSX-Additional_file_5-Unnamed_14

Genes (53): SEC24A TYR COA3 SYNGR2 XBP1 PCBP2 CHMP4C TLE5 COQ4 MTCH1 ZYX GNG10 SLC6A3 TJP3 ACTN2 TMEM201 ROCK2 SLC16A3 COMT SELENOW ACBD5 CD81 CNPY3 FUT2 OCLN LPL CYP24A1 SFXN1 RPS4X RPL7L1 XRCC6 UBAP1 PRPS1 ATXN7L3B CXCL8 SLC39A14 SMDT1 SMUG1 EMP1 FAM151B MICOS13 SELENOF PTPA TBC1D15 MRPL41 TRIM33 LIN52 SMARCC2 FBXL3 PIK3AP1 CLPTM1L FADD MGP
Column: 1471-2164-12-548-S5.XLSX-Additional_file_5-Unnamed_22

Genes (70): LDHA SLC71A1 RNASEK GLRX3 NUDT21 TACC1 S100A4 APIP TBC1D15 ACTR6 IL13RA2 RRAS BABAM1 KPNA1 PRKG2 SLC35B2 PRDX4 CDKN2D CLPTM1L FADD TYR TMEM223 RPS15 COMMD1 TREX1 SELENOP STC1 TJP3 CALM1 CCT2 PABPN1 TMEM14C XRCC6 FITM1 H3-3B ANXA7 UTP23 KCTD1 SMDT1 PRPF3 SEC24A ILKAP TMEM201 SON RBFOX3 ATXN7L3B LIN52 SELENOW PABPC1 MT-ND1 PDE4DIP N4BP2 TEC SLC6A3 C2 PPP1R2B RPL7L1 MGST1 ODC1 ZRANB1 C1orf74 CD81 DAPK1 GTF2E1 CXCL12 GPI KIF13B EEF1A2 TRIAP1 SYS1
Column: 1471-2164-12-548-S3.XLSX-Additional_file_3-Unnamed_5
Caption: values of the 272 genes. Detailed information is given in Additional files 1 and **3**  Additional file 3Description of all the 335 eQTL located all along the genome. This file gives details for all the 335 LRT value (maximum for each chromosome) for each gene/accession number, the estimated heritability and the genetic localization (cM) of the eQTL. The genes involved in one of the six clusters of eQTL are in bold. The definition of the putative cis-eQTL is given according two ways: comparison of the interval of the genetic localization of the gene (cM) with the eQTL interval for putative cis-eQTL at 1% chromosome-wide significant eQTL detection (cM), and calcul of the position between the LRTmax to the genomic localization of the gene (Mb)  Click here for file

Genes (67): TNNI1 RBM24 GNAI2 CSDE1 LMF1 PPP1R27 LSM2 PIK3AP1 FTCD ZYX RPL6 COQ4 UTP23 SUZ12 EMG1 PRPS1 SPARCL1 AGPS UBE2M MTIF2 XIAP RBFOX3 APIP SLC6A3 MGRN1 RPL27A ACBD5 RBFOX2 HSP90B1 UBE2H ATP2A1 EMP1 TMEM126B CALM1 IMMT COMT STC1 DGKI FKBP8 GPI PTPA CSNK1A1 PRPF40A PATL1 FAM151B RPS11 COMMD1 MRPL41 FTH1 MYH2 SFXN1 DAPK1 SLC39A14 TEC MLEC GNG10 TRIM33 SYNGR2 VANGL1 NAXE CXCL8 SSR4 GTF2E1 TMEM223 MACROH2A1 TPM3 CCDC47
Column: 1471-2164-12-548-S3.XLSX-Additional_file_3-Unnamed_15

Genes (51): RPS5 RAB40B ACBD5 SLC25A22 SELENOF BMPR2 PARD3 UBAP1 SMARCC2 LPL MICOS13 DDX3X GTF2E1 CFL2 C1orf74 KIF13B SLN FBXL3 C2 STC1 RPS4X TBC1D15 MTCH1 BSG CENPE CLTA ANKRD40 SELENOH ACOX1 MT-ND1 NFU1 ROCK2 PSMC3IP MXRA8 TRIAP1 LAMTOR1 BEX1 PLOD1 AARS1 RPL27A TRIM33 CCAR1 THRB EIF3CL XBP1 RNF2 PSMD13 TEC THYN1 NEB IMMT
Column: 1471-2164-12-548-S3.XLSX-Additional_file_3-Unnamed_25

Genes (176): TMEM14C DGKI ATP2A1 SLC6A3 SMARCC2 CCDC47 ACBD5 PIK3AP1 SON NUDT21 C2 TACC1 FITM1 PRPS1 ILKAP AGPS PPP1R2B RPS11 UBE2M FADD CDKN2D SLC25A22 ACOX1 CENPE SLC39A14 TYR CCT2 RPS5 ARFIP1 RPS15 MGST1 PSMD13 ACTR6 PLOD1 SELENOH CLTA TPM3 COMT PTPA MT-ND1 FTCD LSM2 PDE4DIP H3-3B FKBP8 DAPK1 TMEM223 PATL1 HNRNPA1 ALDH2 CFL2 PRPF40A ODC1 SYNGR2 APIP KPNA1 SPARCL1 MXRA8 TBC1D15 SNW1 BABAM1 PABPN1 CSNK1A1 IMMT LAMTOR1 ZRANB1 EAPP RPL7L1 SSR4 ANKRD40 MACROH2A1 UBE2H RPL6 MYH2 HSP90B1 FTH1 UTP23 CSDE1 PRKG2 EEF1A1 SMDT1 KIF13B NEB RPS4X TRIM33 NAXE SELENOF GNG10 ROCK2 SFXN1 LDHA XBP1 COMMD1 RNASEK IK BSG N4BP2 FBXL3 CALM1 CLPTM1L BMPR2 LPL EMG1 PRPF3 PARD3 TEC VANGL1 PSMC3IP IL13RA2 RBFOX3 GTF2E1 TRIAP1 ATXN7L3B XRCC6 TREX1 MTCH1 SLN UBAP1 RBFOX2 S100A4 PPP1R27 PABPC1 SEC24A PCBP2 GPI SLC35B2 STC1 RBM24 DDX3X CXCL8 MDH2 BEX1 XIAP ZYX RAB40B COQ4 SELENOP MTIF2 SUZ12 TMEM126B RRAS LMF1 PRDX4 ACTN2 MGP GNAI2 C1orf74 GLRX3 MLEC FAM151B THYN1 ANXA7 TMEM201 SELENOW ITGA8 KCTD1 EIF3CL NFU1 OCLN EEF1A2 RPL27A SLC71A1 TJP3 LIN52 MRPL41 CD81 MGRN1 AARS1 SYS1 THRB TNNI1 CCAR1 CXCL12 EMP1 MICOS13 RNF2
Column: 1471-2164-12-548-S1.XLSX-Additional_file_1-Unnamed_21
Caption: the LRT values of the 272 genes. Detailed information is given in Additional files **1**  Additional file 1Description of the 335 eQTLs for 272 genes with heritability and genomic localization. For each gene/accession number, this file gives the estimated heritability, the number of eQTL, the chromosome localization of the eQTL with the LRT value, the gene name, the gene localization on Sscrofa9 or on BAC chromosome or predicted localization by human-pig comparative genomic, and if the eQTL is a putative cis-eQTL (when associated with ** or ***)  Click here for file

Paper: PMC3239847
